Paper: PMC5930419
Source: Rummagene, which extracts columns of genes from supplementary tables. Genes are given as human symbols even where the study used another organism, and not in the table's order.

Column: 12940_2018_387_MOESM1_ESM.docx-1-Gene
Caption: exonic regions of 538 genes included in the “UCSF500 Cancer Gene Panel” (Additional file **1**)  Table S1. List of target genes sequenced by targeted deep sequencing. Table S2. Mutations in Exposed and Unexposed Cases. Table S3. Copy Number Aberrations (CNA) in Exposed and Unexposed Cases. (DOCX 311 kb)
Genes (189): ABCB1 ABL1 AKT2 ALK APC ARID1B ASXL1 ASXL2 ATM ATRX AXIN1 AXIN2 BCL11B BCL2L2 BCORL1 BIRC3 BLM BRAF BRCA2 CALR CARD11 CBFB CBL CCNE1 CD163L1 CDH20 CDK4 CDKN2A CEBPA CHD4 COL1A1 CREBBP CSF1R CTNNA1 CUL3 CXCR4 DDR2 DDX24 DDX3X DICER1 DOT1L EP300 EPCAM EPHA3 EPHA6 EPHA7 EPPK1 ERCC2 ERG EWSR1 FAM149B1 FANCA FANCD2 FANCF FANCG FANCL FBXW7 FGFR3 FHIT FLCN FLT3 FLT4 FOXL2 FOXO1 FOXP4 FYN GAB2 GATA2 GIGYF2 GLI2 GRIN2A GRM3 GSTP1 ID3 IGF2R IKZF2 IKZF3 IRS2 JAK3 KAT6A KCNJ13 KLF4 KLHL6 KMT2B KMT2C KMT2D LARS1 LRP1B LTK MAF MAP3K1 MAPK8IP1 MCTP1 MECOM MED12 MET MGA MITF MLH1 MSH6 MTERF1 MTOR MYCL MYD88 MYH9 NAV3 NCOR1 NFKBIE NIPBL NKX2-1 NOTCH1 NOTCH3 NSD2 NTRK1 NTRK3 NUP98 NUTM1 PALB2 PDGFRB PDPK1 PHLPP2 PIK3CG PIM1 PKHD1 PLCG1 PLCH2 POT1 PRX PTCH1 PTEN PTK2B PTPN1 PTPRK RAC2 RAD51C RAD51D RARA RB1 RBM10 REL RELA RICTOR RNF43 RPTOR RUNX1 SDHB SETBP1 SETD2 SF3B1 SH2B3 SIN3A SLITRK6 SMAD3 SMARCA4 SMC1A SOCS1 SOS1 SOS2 SOX17 SOX9 SPEN SPOP SPRY1 SPRY2 SPTA1 STAG1 STAT5A STK11 TADA1 TBL1XR1 TBX3 TCF3 TERT TNC TNFAIP3 TOP1 TP53 TRPM1 TRRAP TSC2 TSHZ2 U2AF1 USP9X WRN XPO1 XRCC6 YAP1 ZFHX3 ZMYM3
